Paper: PMC13653403
Gene lists read by software from the paper's tables and supplementary files (Rummagene). Names were converted to human gene symbols, whatever the organism studied; row order is not kept.

Column: 10020_2026_1661_MOESM4_ESM.xlsx-SAT_CD248_Module_Genes-Gene
Genes (509): HPS1, COL6A3, OMD, NHSL3, LAMB2, UST, CPE, COL12A1, SPOCD1, RECK, TUBB2A, CAPN2, NACC2, SLC36A4, KCTD12, PLIN3, SEMA7A, WSCD2, MFGE8, HOXB8, CSF2RB, IGF1R, SLC9A7, PLBD2, MTCL1, KCTD10, TRIM47, CDKL1, NOTCH3, ANKRD52, DNAJC18, DMRT3, ZFHX3, TTL, PRG4, PTPRU, SLC18A2, SPTAN1, TLE2, CADM3, TNFSF8, APOBEC3C, KCNT2, DUSP18, KREMEN1, SEMA3E, SPRING1, PNMA8B, MEF2D, CALHM2, MRTFB, PIGT, TNXB, ZZEF1, BCL2A1, MX2, ANXA4, SEMA3G, CAPN5, COL8A1, CDCP1, XPNPEP2, SLITRK4, ABCB4, SPAG17, HTRA1, APP, HSD3B7, MEGF6, C1QTNF2, CAMKK1, SFXN3, FMOD, ARHGAP11A, SAMHD1, FBN1, GNB4, GPC1, GAS2L2, RABGGTA, CCND1, DNM1, CXCR2, POLR1A, ADAMTSL4, SLC38A12, PLXNA1, JPH2, FN1, GOLGA7B, FAP, FBLN1, SERPINA5, COL8A2, CHPF2, LUM, SULF2, PLCD3, MGAT3, ITGB5, PARP4, P3H3, C3, KIF23, CUEDC1, MAP4K4, SMAP2, GALNT10, KIAA0930, TREM2, CLEC3B, MAP1A, STX2, COL6A2, APOD, CCL18, CHL1, PLXDC1, UGGT1, STMN3, MYEOV, OLFML2B, KLHL30, PHETA1, COL1A2, ADGRE2, KCND2, B4GALT6, ENPP2, TRAM2, NRCAM, PTGFR, LOXL1, ADAM33, OLFM1, POLE3, FGL2, LSP1, RBM3, PRKX, PDGFRA, DPP4, APOC1, GCC1, AXL, FAT2, COL5A3, BRCA2, SEMA3D, NPLOC4, CILP, FIBIN, DNAJC15, SLC35F2, SNX30, TMED3, CAVIN1, CACNA1H, VANGL2, AEBP1, DHRS9, ARHGAP17, MS4A2, CDR2L, ECM1, BATF, DBN1, CLU, TPM3, HOXC8, ZCCHC24, JAKMIP3, XG, ITGAX, MFAP4, FLRT2, ITIH5, OLFML1, CNTN1, PIP4K2A, MMP9, IRAK1, ATP6V1B2, CMTM3, TMEM43, HEXIM1, TREM1, ARHGEF10L, SCARB1, IFFO2, SDS, DPYSL2, ADCY9, TSPYL5, CRYAB, PROS1, SLC38A10, KBTBD11, VCAN, DNMT1, NRIP3, CP, SARM1, SNCG, GLA, VAT1, TTYH2, SELL, LTBP4, CYB561, SHC3, ANTXR1, IRX1, PCOLCE, DIAPH1, B3GNT7, COL6A1, CTSO, DCN, CAMKK2, LOXL4, TPPP3, RNF24, CYB561A3, ITGBL1, GLI1, COMP, ITGA11, HSPG2, PDIA4, HPGD, MAGI1, CEP126, MAST2, LILRA5, CTHRC1, ALDOC, ZNF541, EHD4, ETV5, COTL1, EXT1, CD34, EPSTI1, BCL9L, PCDH7, CMKLR1, RASSF2, WDPCP, COL5A1, C1R, CCDC146, PPP2R1B, P2RX6, TPST2, CTSG, PLEKHH2, GRIA3, PCDHGB7, PTGES, CFH, GALNT16, SCARA5, IGFBP6, ABCC3, CCDC80, COL1A1, EIF2AK2, C11orf24, F10, YPEL4, LPCAT2, PRRX1, COL3A1, ADAMTS15, MANSC1, CCN2, CXXC5, LMOD1, IRAK4, PI16, HAND2, PEDS1, HEPH, PSMD1, CACNB1, TUBA1A, SEPTIN8, TNC, GDF10, EFHC1, PAK3, FRY, CHST3, SH2D4A, PODXL2, GPC3, ADAMTS2, RELN, SHLD2, PMP22, LRATD1, IL16, SSC5D, IL33, VASH2, PODN, R3HCC1L, ANXA2, LTO1, DPP3, EMP3, NOVA1, FNDC1, SH3PXD2B, THY1, KIF13B, GLI2, C1S, FKBP9, CXCL12, EPS8L2, MMP2, EMILIN2, LAMB3, ARHGAP31, CD47, PRRX2, NUAK1, CLIC2, COL15A1, ATXN7L2, SCARA3, GALNT13, ATP11A, SGTB, RTL6, SPON2, GSTM5, STMP1, BMP1, SPOCK1, PLEKHM1, FLNA, CDK5R1, SYDE1, TTC7A, CMA1, ACE, NUDT3, TMEM156, KCNB1, TMEM9B, OLFML3, FARP1, RAB11FIP4, TRPM6, OLFM2, COL14A1, MARVELD1, EPHA4, EN1, FYN, CCN5, EEF2KMT, RBM24, TENM1, THBS2, MRC2, SFRP4, CDH11, COL16A1, CD109, ABLIM1, CSF3R, AADAC, SNED1, SLCO3A1, C14orf132, LHFPL2, AHNAK2, HMCN2, LPAR1, DSEL, SRPX2, TEDC1, PTGFRN, TIMP2, TPBG, LRRC17, SLC38A7, JAM2, INSYN1, TM6SF1, CIP2A, GGT5, FKBP10, MFAP5, CD276, WNT2, GEMIN8, ANGPTL2, DKK3, CLIC6, NT5E, IKBKB, PLXDC2, PTK2B, SLC6A6, AREL1, MGP, PLA2G2A, GAS7, MSC, CLPTM1L, TGFBRAP1, ANXA11, ADAM10, LOXL2, TBC1D16, PTPN23, ABCC1, FBLN2, ABCA2, PKM, TMEM139, NAV1, CPT1A, SMOX, AQP9, IL17RE, ANGPT2, TESK1, DOCK9, CD248, KCNQ3, MAFB, BLOC1S2, AKR1B15, CXCL14, IRX2, TRDN, SEC14L2, CPA3, EGFL6, AGAP1, JAZF1, NCKAP5, GPR85, BEND6, GALNT15, TPSAB1, AFAP1, ELN, PI4K2A, HELLS, ADGRD1, FSTL3, CCBE1, PPL, HTRA3, FAIM2, NIBAN2, LRRK1, S100A4, MXRA5, FCGR1A, FAM180B, ANGPTL5, DHX8, PHETA2, NRAS, NIBAN1, CERCAM, PAMR1, PLPPR4, ARSD, MYO1D, CACNA2D3, FCHSD1, HDC, BAHCC1, POLR2A, PCNX2, FEZ1, NUCB2, DVL3, GLIPR2, AMOT, PLEKHO2, TMOD3, SLITRK2, DPYSL3, PDGFRB, ADAMTS10, PRRG3, IL1RN, ZMIZ1, KBTBD8, TRIM35, PRSS23, TSPAN11, CCL19, DAB2, SLC35C1, MSTO1, STING1, SLIT3, SFT2D2

Column: 10020_2026_1661_MOESM4_ESM.xlsx-OAT_CD248_Module_Genes-Gene
Genes (163): SYNPO, PDE11A, COL15A1, SLC25A16, CRYAB, SHMT1, TBX18, FMOD, AIG1, ALDOC, SOX7, GATA3, C2CD4B, RIOX2, ECE1, APOE, ADRA2A, COP1, ARL6IP5, ADGRL4, COL5A2, ENPP1, DOCK6, RXRA, AR, PLEKHG2, ADA, TESK1, LAIR1, RASIP1, TMEM37, RBP7, NOS3, DMRT2, BCL6B, CNOT8, PPP2R1B, PLAAT5, SLC6A8, PRR29, PEDS1, UBE2D4, CASKIN2, GPC6, RHOXF1, ADRB3, CRY2, HES1, KLF11, SLC19A3, MYL4, EBF1, PYGL, CLPTM1L, NNAT, CALHM5, CCDC107, VRK1, PHKG1, LEP, MTCH2, ST3GAL6, MAP7D1, ANXA11, GPD1, PGRMC2, GUCD1, VKORC1L1, HOXA10, ANK2, C19orf12, RRAGD, HOXA11, ASS1, TMEM131L, ZNF385D, CXCL14, CHCHD4, VWA1, CSPG4, MYEOV, MGLL, TLE2, HACL1, ITIH5, PKP1, TLCD2, CPM, PTGR2, SHROOM4, SESN2, IRX2, HOXC9, WIPI1, ANGPTL8, TWIST1, SDC2, GLDN, SEMA3G, PEMT, REEP6, CCDC69, SEL1L2, AGPAT3, PPP1R1A, TBC1D16, FADS3, ITPK1, CX3CL1, KRT79, AKR1C1, IRX1, LAMB3, P2RX6, DUSP22, DHRS11, AKR1B15, CCDC170, DGAT2, CLIC6, CXXC5, PYGB, GLIPR2, IRS2, SEMA6B, MRAP, HOXC8, ARHGEF15, MACC1, DHRS7B, LRRC32, SSTR2, CD248, MSTO1, DNASE1L3, SNTB1, ADGRG1, TNIP1, AKR1C2, CSTA, HABP4, DMRT3, CIDEC, LOXL2, TRIM8, PCDH7, GLYAT, PPP1R1B, PMEPA1, CCND1, SYNE3, FAH, ZFHX3, MAGI1, PGCKA1, DGKI, IRX3, CRTAP, CETP, SOX17, SNCG, STIM1, ZCRB1

Column: 10020_2026_1661_MOESM4_ESM.xlsx-Shared_Genes-Gene
Genes (33): MSTO1, AKR1B15, ANXA11, IRX2, PCDH7, LAMB3, SEMA3G, CRYAB, LOXL2, TLE2, IRX1, CLPTM1L, ITIH5, ZFHX3, TESK1, TBC1D16, FMOD, ALDOC, HOXC8, P2RX6, SNCG, CXXC5, DMRT3, COL15A1, CXCL14, CD248, MAGI1, CLIC6, MYEOV, CCND1, GLIPR2, PEDS1, PPP2R1B

Column: 10020_2026_1661_MOESM4_ESM.xlsx-SAT_Specific_Genes-Gene
Genes (476): ARHGEF10L, CTSO, PIP4K2A, SARM1, CACNB1, SLC36A4, DIAPH1, SNED1, MS4A2, NPLOC4, IGFBP6, EIF2AK2, KLHL30, EMILIN2, PI4K2A, SPOCK1, SHC3, VASH2, ITGBL1, ATXN7L2, CLU, CYB561A3, TSPYL5, ANGPTL5, TMED3, GALNT10, IL17RE, DPP4, BMP1, PAMR1, ATP6V1B2, HELLS, COL12A1, IGF1R, CTHRC1, PPL, ABLIM1, DPYSL3, CIP2A, KCTD10, IL16, RTL6, TRIM35, SLC35F2, SCARA3, ZZEF1, NRCAM, CACNA2D3, BCL9L, SMOX, TPST2, PROS1, PTPRU, DNM1, COL8A1, SLC35C1, CAVIN1, B4GALT6, ITGA11, ADAMTSL4, ADGRE2, GOLGA7B, CD34, TNXB, IRAK4, MX2, ECM1, PODXL2, KREMEN1, PARP4, LPAR1, ABCB4, CPA3, COL5A1, POLR1A, KCNT2, CDKL1, ABCC3, APOBEC3C, TPSAB1, GPC3, ABCA2, SRPX2, PLCD3, NIBAN1, ZCCHC24, ADAM33, WDPCP, CD109, GLI2, LOXL1, TEDC1, TTC7A, CCDC146, CLIC2, PTGES, HSD3B7, FAM180B, PDGFRB, ZNF541, TMEM43, CCL18, FYN, TREM1, GLA, DCN, TENM1, CPT1A, LOXL4, ANKRD52, SLITRK2, SSC5D, PCNX2, DKK3, WNT2, JAM2, AFAP1, BLOC1S2, MAP1A, RBM24, KIF23, DSEL, XPNPEP2, TMOD3, EMP3, ADAM10, ADAMTS10, TNC, MAFB, RBM3, FCGR1A, SLCO3A1, LRATD1, PLIN3, EEF2KMT, GLI1, SEC14L2, GPR85, LPCAT2, SPAG17, CMTM3, THBS2, PLXDC1, IRAK1, HPS1, APP, HSPG2, ENPP2, C11orf24, MAST2, GCC1, RELN, MEGF6, RABGGTA, MANSC1, NRIP3, BATF, MSC, TMEM139, VANGL2, R3HCC1L, RAB11FIP4, F10, ARHGAP31, THY1, ELN, CHPF2, EPHA4, C1S, CCN5, PLPPR4, CAMKK1, HTRA3, MFAP5, CALHM2, LMOD1, TTL, SELL, SEMA3E, CCBE1, C1QTNF2, SFT2D2, PRSS23, IL1RN, CYB561, TSPAN11, SNX30, IKBKB, PRG4, COL6A3, C3, CDH11, HEXIM1, FNDC1, HTRA1, PI16, SLC38A7, VCAN, INSYN1, YPEL4, PIGT, SHLD2, BAHCC1, STMP1, PHETA2, ANGPT2, PLBD2, EHD4, ADGRD1, DOCK9, MXRA5, CAPN2, GRIA3, EFHC1, ACE, GALNT16, AADAC, JPH2, OMD, MRTFB, LUM, CCDC80, CPE, C1R, SLC9A7, SLITRK4, UGGT1, SLIT3, SH3PXD2B, MARVELD1, ABCC1, PRRX2, NT5E, FBLN2, TMEM9B, WSCD2, COL1A1, ARSD, AGAP1, GNB4, COL1A2, PLA2G2A, ZMIZ1, RECK, SDS, AREL1, MTCL1, RASSF2, FLRT2, ANTXR1, TNFSF8, NUDT3, TRPM6, EPSTI1, PCDHGB7, SEMA3D, CDR2L, SH2D4A, SPRING1, KCND2, TM6SF1, KIF13B, UST, PLXNA1, DBN1, CD47, CLEC3B, TIMP2, ITGAX, STING1, MYO1D, IL33, GSTM5, POLR2A, PDIA4, PRRX1, BCL2A1, SEMA7A, GALNT15, APOD, SEPTIN8, SPON2, FARP1, GEMIN8, COL6A1, COL3A1, MMP9, TGFBRAP1, PAK3, CDK5R1, FKBP10, LTO1, SLC18A2, LILRA5, KCNB1, CHL1, TPM3, HEPH, PCOLCE, SGTB, FEZ1, TTYH2, AMOT, SLC38A12, COL5A3, DHRS9, EPS8L2, FKBP9, TPPP3, SFRP4, CADM3, STX2, LRRC17, COTL1, PLEKHO2, PHETA1, FN1, NIBAN2, GGT5, FIBIN, KCNQ3, SPTAN1, NHSL3, GPC1, SFXN3, SERPINA5, PLEKHH2, XG, DPYSL2, COL8A2, TRIM47, CMA1, DVL3, NRAS, TRAM2, CXCL12, SPOCD1, FBLN1, RNF24, MEF2D, DNAJC18, TPBG, ANGPTL2, CFH, B3GNT7, EXT1, PLXDC2, GAS7, NAV1, FBN1, PRRG3, PTGFR, SCARA5, PLEKHM1, ANXA4, IFFO2, CP, CERCAM, OLFM2, COL16A1, PRKX, MGP, JAKMIP3, C14orf132, BEND6, CILP, VAT1, COL6A2, DPP3, CD276, PKM, HDC, PTPN23, ADCY9, CUEDC1, NUAK1, FRY, LTBP4, DAB2, FLNA, PTGFRN, CNTN1, GDF10, PSMD1, OLFM1, P3H3, COL14A1, ADAMTS2, ATP11A, CCL19, TMEM156, AEBP1, AXL, CACNA1H, JAZF1, GAS2L2, NOTCH3, DNMT1, CXCR2, OLFML3, ANXA2, LSP1, MMP2, TUBA1A, FAP, TUBB2A, MAP4K4, PMP22, PTK2B, EGFL6, FGL2, FAIM2, CTSG, ADAMTS15, SLC38A10, KIAA0930, DNAJC15, SMAP2, CSF2RB, FSTL3, MFAP4, HOXB8, KCTD12, ETV5, FCHSD1, ITGB5, CAMKK2, HMCN2, SULF2, CDCP1, KBTBD8, DUSP18, CHST3, CEP126, MRC2, COMP, SLC6A6, APOC1, CSF3R, AQP9, GALNT13, ARHGAP17, CMKLR1, EN1, PDGFRA, NUCB2, FAT2, ARHGAP11A, SCARB1, SYDE1, OLFML1, HAND2, PODN, CCN2, LAMB2, CAPN5, S100A4, MGAT3, NACC2, OLFML2B, PNMA8B, MFGE8, TREM2, SAMHD1, LHFPL2, KBTBD11, DHX8, POLE3, LRRK1, BRCA2, HPGD, STMN3, TRDN, NOVA1, NCKAP5, AHNAK2

Column: 10020_2026_1661_MOESM4_ESM.xlsx-OAT_Specific_Genes-Gene
Genes (130): SLC19A3, CSPG4, CASKIN2, SLC6A8, RIOX2, ITPK1, PRR29, NNAT, LRRC32, WIPI1, RASIP1, DHRS7B, EBF1, GPD1, SOX7, CSTA, RHOXF1, MACC1, PMEPA1, PGCKA1, CCDC170, CRTAP, DOCK6, TMEM37, DUSP22, PPP1R1B, HOXA11, TRIM8, AGPAT3, HOXC9, TBX18, PTGR2, ZCRB1, NOS3, COL5A2, STIM1, MRAP, DGKI, SYNE3, GLDN, PHKG1, IRX3, ENPP1, GUCD1, CALHM5, UBE2D4, PLAAT5, SEMA6B, PKP1, PYGL, C2CD4B, DGAT2, RXRA, VWA1, AR, APOE, SHMT1, SESN2, AKR1C2, PYGB, GPC6, REEP6, BCL6B, C19orf12, RRAGD, PDE11A, ADGRL4, SYNPO, SLC25A16, LEP, SSTR2, RBP7, ADGRG1, MTCH2, HOXA10, DNASE1L3, LAIR1, IRS2, KLF11, HACL1, CCDC107, CIDEC, SDC2, MAP7D1, MYL4, VRK1, VKORC1L1, ARL6IP5, GLYAT, CNOT8, ASS1, ST3GAL6, DMRT2, SOX17, HABP4, PEMT, ZNF385D, AKR1C1, KRT79, ANGPTL8, DHRS11, PPP1R1A, SEL1L2, CCDC69, GATA3, ADRB3, CETP, TWIST1, ECE1, ADA, FADS3, SNTB1, PLEKHG2, AIG1, HES1, ADRA2A, TMEM131L, CPM, PGRMC2, TNIP1, CRY2, CHCHD4, ANK2, COP1, CX3CL1, TLCD2, MGLL, FAH, ARHGEF15, SHROOM4
